Paper: PMC10328084
Gene lists read by software from the paper's tables and supplementary files (Rummagene). Names were converted to human gene symbols, whatever the organism studied; row order is not kept.

Column: EMBR-24-e56214-s008.xlsx-25DPI_Metabolic-Unnamed_1
Caption: epidermally associated gene signatures, whereas fibroblast signature was not significantly affected (Fig 2A; Dataset **EV2**)  Dataset EV2  Click here for additional data file
Genes (456): SORBS1 COX7B ME1 NDUFA2 HSD17B10 COQ5 CAVIN2 CRYZ NDUFC1 ALDH1A1 PDHA1 COX7A2 PDK4 UROD SQOR NDUFB7 MRPS15 MRPS12 POR EPHX1 COXFA4 IDH1 ITIH5 MRPS30 MTRF1 COQ9 ENO3 CPOX ARL4A GOT2 HADHA ACSL4 TKT PREB SDHA FAH APLP2 COX5B SSPN ATP5PD UQCRC2 ADH1C FH G0S2 SMS ATP5MF TIMM50 POLR2F IDH3A CASP7 RDH16 UBC ATP5F1E HSD17B11 DECR1 TDO2 FZD4 SLC1A5 CBR1 ELOVL6 FASN ATP5PB TP53INP2 TIMM17A OMD LIFR PPM1B ACOT8 CBR3 LAMA4 UQCRC1 ACO2 NDUFB8 MYLK ACADM HSDL2 ADIPOQ ALDH2 RHOT1 PDHB BAX COX7C PHYH ELOVL5 ATP6V1E1 ECI2 ECH1 HIBCH AQP7 MPC1 PTCD3 HMGCS2 CMBL NABP1 HSP90AA1 HADH MAOB MGST3 RNF11 ATP6V0B IDH3B TIMM9 VDAC2 SLC5A6 CD151 VEGFB PHLDB1 SCP2 CPT1A ATP5F1C ABCB8 NDUFA7 SLC25A1 SLC25A4 ATP6AP1 NDUFS3 ATP5PF GPAM SOD1 GCDH TOMM22 ECI1 COX8A AGPAT3 GPD2 ELMOD3 GPX3 RETN NDUFA3 ACOT2 BAZ2A SLC25A3 TST METAP1 SLC25A11 ALAS1 TOMM70 COX15 MIF DNAJC15 ABCA1 TCIRG1 UQCRFS1 PMPCA GHITM DNAJB9 MRPL15 REEP6 ETFB ATP5MC3 RAP1GDS1 ATP6V0C ATP5F1A COX5A SLC25A10 BCKDHA HSPB8 CHCHD10 DLST GLUL NDUFB1 GRPEL1 ERP29 OAT ITSN1 GPI ADH7 NDUFB4 NDUFV1 LDHA PSME1 NDUFS8 GAPDHS NDUFB5 DRAM2 RDH11 RETSAT PDHX COX17 CHUK PTGER3 SLC25A12 AFG3L2 ENO2 IL4I1 COX11 ACAT2 VDAC1 FABP4 NDUFA8 CS SERINC1 CDKN2C NDUFS2 ETFA APEX1 OGDH YWHAH CCNG2 NNT CPT2 STOM ATP1B3 CRAT NDUFA6 UROS TIMM8B LRPPRC CIDEA ACADL ANGPTL4 AIFM1 COX10 NSDHL ALAD DHCR7 RTN3 MGLL ATP6V1D MRPL34 HCCS SLC25A20 SLC19A1 ETFDH HMGCL SDHC DHRS7B GSTZ1 ATP5MG TANK KMT5A EPHX2 CYP4B1 ESYT1 TOB1 COL15A1 ISCU ALDH3A2 GPAT4 LPCAT3 BMPR1B ISCA1 ALDH6A1 SLC27A1 SULT1A1 SOWAHC DHCR24 ARAF ITGA7 GBE1 FABP2 IDH2 PTS ACOX1 COX6B1 SUCLG1 GPHN NDUFC2 ACSL1 PFKL CD1D UGDH LPL CEL OXA1L COX4I1 UQCRB RHOT2 COQ3 NDUFS6 STAT5A ATP6V0E1 SLC25A5 DDT NDUFA5 ATP5F1D ATP5MC2 HMGCS1 TALDO1 ATP1B1 PLIN2 GRHPR UQCRQ CYB5A ACSL5 UQCR11 LGALS1 SUCLG2 BCL6 CD36 SLC22A5 TIMM13 MTCH2 DGAT1 BPHL CAT HSPA9 LTC4S IFNGR1 BLVRA MDH2 ATP6V1C1 GABARAPL1 PEMT IMMT NDUFAB1 ATP5ME UCP2 FXN DLAT RAB34 PRDX3 NDUFS1 DHRS7 OPA1 COL4A1 UBQLN1 PPP1R15B CA2 MIGA2 MTARC2 HSD17B7 HPGD ACAA2 ATP5F1B ATL2 CYB5R3 PFKFB3 RIOK3 NKIRAS1 MDH1 CYP4A11 CYC1 MAOA ADIG NTHL1 NDUFA1 HSPH1 EHHADH COX6C YWHAG ATP6V1H ACAT1 JAGN1 ECHS1 GPD1 MRPS11 BDH2 VDAC3 ADSL MLYCD CAVIN1 ACADVL GADD45A LIPE PHB2 UCK1 NBN UQCR10 FDX1 CMPK1 MTRR PPARG NMT1 ALDH9A1 C3 NQO2 IDI1 G3BP2 MRPL11 AUH ABCB7 FABP1 SDHB NDUFS7 UQCRH RMDN3 BCKDHB SUPV3L1 ENPP2 COX6A1 ATP6V1G1 SDHD ACADS SNCG BCL2L13 TIMM10 SURF1 IDH3G NDUFA9 ACSS1 OSTC ADIPOR2 SPARCL1 D2HGDH ATP6V1F ACAA1 QDPR SUCLA2 MCCC1 S100A10 ANGPT1 PIM3 NDUFV2 GPX4 FMO1 NCAPH2 SCARB1 ESRRA SLC66A3 H2AZ1 CYP1A1 ACSM3 SAMM50 DLD MAP4K3 AK2 ALDOA PRDX6 HTRA2 NDUFB2 CYCS MCEE PDP1 ODC1 NDUFB6 ATP5MC1 RREB1 LDHB PEX14 ATP5PO CD302 MFN2 NDUFS4 HSD17B4 GLUD1 REEP5 MRPL35 MTX2 ACADSB MIX23 PGM1 PDCD4 APOE PCBD1 ALDH3A1 PPARA AOC3 ACLY ADCY6 UBE2L6 DBT MRPS22 HADHB COX7A2L NDUFB3

Column: EMBR-24-e56214-s008.xlsx-52DPI_Cellular_structure_shape-Unnamed_1
Caption: epidermally associated gene signatures, whereas fibroblast signature was not significantly affected (Fig 2A; Dataset **EV2**)  Dataset EV2  Click here for additional data file
Genes (439): DAB2 ECM2 ARHGEF6 INPPL1 ACTG1 ITGA3 PCOLCE LRP1 CLDN8 ACTN2 CRYBG1 SNAI2 DCBLD2 TIMP1 IL2RG CLDN7 MMP14 NECTIN4 MYH10 PDK3 COL1A2 IL6 ABCA2 FUCA1 YWHAH BMP1 PLSCR1 SNTB1 IRS1 CLDN4 ENO2 EMP3 SPEG MSX1 SERPINE1 TGFBI JAG1 RTN4RL1 TUBG1 JAM3 FN1 GSTM3 FADS2 ACTN4 FERMT2 PTEN COL7A1 AREG TNFRSF11B ANXA5 SQLE ICAM2 IKBKG SYMPK COL12A1 PMVK SLIT3 TNFAIP3 STARD4 PCSK9 PPIB SPP1 PTK2 RAC2 EXOC4 CCN1 SKAP2 TGFBR3 ADAM15 RASA1 TIMP3 VEGFA PIK3R3 WIPF1 CERCAM PBX2 KRT31 ADAM23 NSDHL COL5A3 PPP2R2C PTHLH ERRFI1 PCOLCE2 AKAP7 ACSS2 GADD45A ID2 LAMA1 HRAS OXTR TPM2 CNTN1 PIK3CB NFASC TP53INP1 VWF BRCA1 HSPB1 FBLN5 KCNH2 EBP ITGA5 GNAI1 DHX16 NT5E FDPS ADAMTS5 NEXN DSC3 ADAM10 ITGB1 MAPK13 MPZL2 INSIG1 CDH11 ADIPOR2 SAT1 TGFB1 CD44 MAL BGN COL6A2 VAV2 NECTIN3 BAIAP2 SPARC ACTA1 THBS3 FBXO6 CDH1 CAPG NF2 FGF2 MAL2 MCM7 ANTXR2 SPOCK1 AVPR1A LAMB3 NF1 GHRL JUP VASP SGCB CDH15 QSOX1 MYLK MAPK11 IGFBP3 PFN1 RGS4 WNT5A SDC1 LAMA3 PLAUR PLCG1 ALCAM ITGB5 FBLN2 THBS2 WASL SREBF2 TSC1 PRRX1 NLGN2 VCAN COL16A1 EPB41L2 LUM MVK AMIGO2 EPHB4 CAP2 LSS FAP WNK4 NECTIN1 P3H1 LGALS1 SLC34A3 GTF2F1 DPYSL3 SDC4 CADM3 FSTL3 SEMA3B MEST ANPEP PMP22 IGFBP4 GNAI2 JUN ARPC2 ECH1 CD59 CD276 TMEM8B AFAP1L2 COL17A1 HMGCR LYN IGFBP2 LDLRAP1 SHROOM2 FSCN1 PPARG INHBA ATXN2 SULF2 GAMT APP NECTIN2 ICAM5 PVR CTNND1 COL8A2 PALS1 ITGA10 PARVA PLOD3 AMIGO1 CDSN NHERF4 CLDN15 RHOB SFRP1 ADAM12 HMGCS1 TAGLN LRRC15 GUSB TAOK2 MMP9 LAMA2 DCN CHKA IL2RB SGCD MAP4K2 MAGEE1 GREM1 MATN2 ACTA2 RHOF ZYX MMP3 ALDOC SCD ELN CCN2 GADD45B LOXL2 TIAL1 PARD6G FLOT2 LGMN MYH9 MPZL1 SERPINE2 FBN1 CD9 TSPAN4 GPX7 MMP1 LAMC2 LGALS3 THBS1 CD160 COL1A1 FBN2 CD34 IL15 DHCR7 DLG1 ACAT2 APLP1 FOXC2 GRB7 S100A11 CRB3 CLDN9 LOXL1 GATA3 PLOD1 ITGA9 FMOD CAP1 PKD1 EDIL3 SLC6A8 BDNF FAS TPM4 NID2 MAPK14 CDH3 STX4 SYK ACTB PDLIM4 ITGA2 MDK COL4A1 HSD17B7 HADH MDGA1 COLGALT1 EGFR TNFRSF12A CRAT LYPD3 ATF5 GPX8 TPM1 VCL CD274 ATP8B1 ICAM1 MAP3K20 FZD8 GPC1 COL6A3 MYL9 CNN2 BASP1 CDK8 COL3A1 EVL GAS1 GSTM2 MGP AKT2 CALU GLIPR1 CDH6 SLC2A4 NTNG1 ECM1 MMP2 TJP1 ALOX15B PNRC1 MSN FSTL1 NFIL3 CX3CL1 CRLF1 LDLR SCUBE1 CXCL12 TRIB3 CPEB2 ACTN1 COL5A1 CLDN6 TGM2 ABI3BP SRPX SHC1 CALD1 COL4A2 SGCE EFNA5 CYP51A1 CXCL16 PFN2 TMEM97 SRC NTM CDH4 ETHE1 PECAM1 PCDH1 EFEMP2 POSTN SDC3 CTNNB1 TNC GEM ACTN3 FDFT1 GLDC CTHRC1 GJA1 PDGFRB ADAM9 STX5 ITGB3 NOTCH2 PCYT2 B4GALT1 LPL TRAF1 NRTN VIM PTPRC CADM1 IDI1 COPA DSC1 COMP AKT3 FBLN1 VCAM1 RRAS SERPINH1 PMEPA1 ATF3 ATP6V0A4 FLNC CLU NLGN3 ITGAV FABP5 CROCC SIRPA CLDN19 ITGB4 AMH COL5A2 LAMC1 FASN LIMA1 FYB1 FLNA PLOD2 CTNNA1 DST HTRA1 THY1 TM7SF2 SC5D RSU1 CD86 SORBS3 MVD NIBAN1 NCOA6

Column: EMBR-24-e56214-s008.xlsx-52PDI_Immune-Unnamed_1
Caption: epidermally associated gene signatures, whereas fibroblast signature was not significantly affected (Fig 2A; Dataset **EV2**)  Dataset EV2  Click here for additional data file
Genes (542): GNAI3 LGMN SAMHD1 IL7 IRF9 ISG15 CHST2 LCK SLAMF7 FAS SOCS2 IL12B PRCP TNFRSF21 P2RY14 GPR183 SEMA4D SLC25A28 GZMB LRRC8C DYRK2 IL15 DCBLD2 IFIH1 MAPKAPK2 RORA HIPK2 CCL22 PARP12 MUC1 TMPRSS6 RGS16 TOR1B BATF RRAGD HK2 VCPIP1 CDK5R1 RHOG IL18 WAS PREP C1S PDGFB DHX58 C3AR1 NUP93 LYN OGFR RHOB TRAF1 TLR1 TRIM25 ADAR PTPN6 PSMB2 CDKN1A PLA2G4A TNFRSF18 INHBA ICAM1 GCA SLC29A2 SERPINB6 APOC1 GUCY1B1 ODC1 DDX60 PSMA2 RNH1 ALCAM PENK CCL2 EHD1 IL10RA ITGB3 C1QC XCL1 IRF1 USP16 COL4A2 IFI30 SERPINC1 JAK2 RASGRP1 CDKN1C ICOSLG MMP13 MX1 RAF1 TAPBP TIAM1 RABIF F8 CCNE1 LRP1 UCK2 ETV4 RIGI SPRED2 GNB2 PLPP1 RCE1 GADD45B PSME1 CALM1 NMI XPNPEP1 GABARAPL1 BATF3 PDE4B AUTS2 CCND3 HLA-DRB1 AMACR IL33R PARP14 TNFAIP6 PNPT1 TNFSF15 MMP15 PTH1R B2M AKAP10 SYT11 PCSK9 TRIM21 DGKH NT5E F2 ARL4A CISH ITGAV ST3GAL4 PHTF2 DCPS CDH13 ITGAM SAMD9L AHR SLC1A5 DUSP5 IFI44 CD86 IL1R2 C9 OAS2 GP9 SPOCK2 MT3 IL2RB MYO1C SP110 PCLO PLA2G7 HLA-A SPRY4 CTSC MTHFD2 NCS1 RIPK1 TMT1B PHLDA1 GATA1 GPR65 SRC GLIPR2 IFNGR1 EEF1AKMT1 ITGAE SERPING1 BCL2 PLAGL1 DUSP6 LAP3 GBP4 SERPINB2 PIK3CG IFITM2 GPD2 TAP1 SPP1 CCR4 IRF7 SOD2 CASP4 IRF4 GALM RNF4 ZFPM2 CAPG MMP14 CCL17 CTSV IFI35 DOCK9 XBP1 CASP9 TWSG1 GNAI2 APOBEC3F CD69 LIPA RAPGEF6 KCNIP3 UBE2L6 APLP1 PIK3R5 PUS1 CD82 PSMB8 EIF4E3 ETFBKMT ENPP1 IGF1R MAFF MSRB1 IL7R PPP2CB STAT2 PELI1 WLS IRF6 ITIH5 C1QA CDC42SE2 RNF213 BST2 CKAP4 CTSB CXCL11 IL18BP TNFRSF1B CXCL9 MVP VAMP8 MAP3K8 USP18 F2RL2 EIF2AK2 CCR7 TIMP2 GZMA DPP4 NRP1 MYC BTG1 UPP1 TRAFD1 FCER1G C2 FGL2 CSF2 GBP6 CLEC5A APOL6 HIF1A CD81 NOP2 CMTR1 PSMA3 IRF2 SMPDL3A DENND5A MYO1E SOCS1 HELZ2 CTSZ MAP6 SNX9 BHLHE40 ANXA5 CDCP1 F5 AHCY CCND2 HSPA5 IFITM3 KYNU GSTO1 P4HA1 ME1 CSRP1 PLIN2 KLF6 PTCH1 OLR1 FDX1 TNFSF10 ARID5B CST7 GNGT2 MXD1 PIM1 NFIL3 SHE CD44 CD48 HERC6 ST8SIA4 PFN1 CP ITGB7 TIMP1 LCLAT1 SNX14 RIPK2 CBLB PTRH2 CPM STAT3 S100A9 RNF31 GATA3 IL2RA GNB4 C1R RTP4 PLEK CYFIP1 PSMB10 SYNGR2 OSM CCL7 BMPR2 FN1 TRIM26 PFKP XAF1 GMFB GNG2 ISOC1 CLU ADAM9 ATOX1 BRPF3 IFI27 LCP2 ADAM19 CXCL10 GRB2 CD274 HYCC2 STAT4 DGKG KCNA3 AHNAK SLC2A3 PPP4C ZEB1 CASP1 FAH LATS2 ANXA4 EMP1 SCARF1 BATF2 PSEN1 SLC31A1 BCL2L1 TGM2 WARS1 ITGB8 SOCS3 ADGRE1 VAMP5 CTLA4 NFKB1 BPGM SLC4A4 IL13 TDRD7 GPC3 SLC28A2 PML CTSS CD74 HLA-DMA SIRT6 PLSCR1 CSF1 HLA-B GCH1 PDCD2L CMPK2 USP14 TNFAIP2 NFKBIZ PRDM4 IL3RA LGALS3BP EPSTI1 SLC11A2 DOCK4 RHOH LYSMD2 GPR132 SPPL2A OAS3 FLT3LG PSME2 CTSH TNFAIP3 CD46 ENO3 ANG ACTN2 CMKLR1 KIF2A PSMB9 IRF5 LRIG1 BMP2 PDP1 LY6E NFKBIA CIITA RBCK1 IGF2R PVR FYN SRI SERPINE1 CASP8 PTPN1 FURIN PRSS3 CD36 IFIT2 IFIT3 DHRS3 LIF TXNIP NLRC5 IL18R1 CEBPB PRNP TNFRSF8 SH3BGRL2 NOTCH4 SLC39A8 LAMP2 AQP9 UMPS CAPN3 CD83 STAT1 ECM1 SECTM1 HUWE1 CD40 OASL ST3GAL5 CDC6 PTPN2 CASP7 LTA C3 GP1BA TNFRSF4 CXCR6 CD40LG CSF2RB IRF8 DRC1 RABGAP1L LTB PTGIR S100A13 CPQ IL18RAP GPX4 CA2 VCAM1 SWAP70 PRSS36 PNP ISG20 P2RX4 EMP3 PTGER2 RGS1 NAMPT ITGA6 TNFRSF9 CTSD NOD1 ZNFX1 IL6 LTA4H COCH NDRG1 F10 USP8 SLAMF1 PRAF2 SSPN STX4 CASP3 ICOS BANK1 MMP12 DOCK10 IL15RA ABCB1 CD55 PLEC TTC39B POU2F1 IL10 PRKCH PLAT AGER IKZF2 S100A1 LGALS3 USP15 IL4R COL6A1 RBSN GPR18 CTSO PIK3CA F3 PTGS2 HOPX PLAUR PRKCD HLA-DQA1 ZBP1 IFNAR2 MYD88 RSAD2 SH2B3 NCOA3 IKZF4 CCL5 KLKB1 CD59 TNFSF11 TRIM14 KCNIP2

Column: EMBR-24-e56214-s008.xlsx-52_DPI_Nfkb2_Pathway-Unnamed_1
Caption: epidermally associated gene signatures, whereas fibroblast signature was not significantly affected (Fig 2A; Dataset **EV2**)  Dataset EV2  Click here for additional data file
Genes (165): ATP2B1 YEATS2 SMAD4 MTAP ATP11B CD302 CAB39L FBXO28 PIK3R5 NAT10 LAIR1 PRKCQ CD55 FCGR2B UTRN RNF32 BACH2 METTL17 MTX3 XRN2 PUS7L CRTAM GPD1L SETX SNX4 SCML4 TOPBP1 TSPAN2 LPIN1 F2RL2 IL6R BIN2 AS3MT SLC25A27 ECHDC1 ITGA4 MDM4 POLR3B PLCB2 NSG2 OVGP1 ADD3 SLC49A4 PDSS1 PHF21A POLE2 MOB3A SMAD3 CD7 USP53 RFX3 TXK PDLIM1 RASGRP2 PHF20L1 SLC11A2 XYLT1 DPH5 PHF13 IL18RAP ZSWIM6 PLEK SH3BP5 CLDND1 TIPE1 VIPR1 CCDC125 CCND3 TTC13 WDR37 CDC14B ACOT7 GGT1 PIGV ZC3H12D SIDT1 ARL4C IKBKE RIPOR2 NLN SGMS1 FGF13 EML3 GNPTAB CYRIA PGLYRP1 CNOT6L GPATCH4 SP100 GAB3 IL7R IL18R1 CYP17A1 SLC25A46 TRAF5 RCBTB1 GPR146 FRRS1 SPICE1 ADGRL1 ANAPC16 TNFSF8 SLAMF6 PHYHD1 ARHGAP5 MTHFSD ARHGAP15 RARS2 SPN NFATC3 MACF1 ARHGAP26 MED8 ARL5C FOXP1 RASA3 CLDND2 IPCEF1 ME2 DNAJC15 POGK MUS81 DKC1 RNF144A CD27 NCLN GM2A SMPDL3B S1PR1 KLF3 NUDT13 DGKA TLR1 AP3M1 TCF7 COPS7A CD84 IQGAP2 KLHL6 EXOC1 PPP2R5C ADAMTS6 POLR3G ELMO1 NCK2 ATP8B4 KLRC2 HAAO RAP1GAP2 CD247 B3GNT5 AQP9 PIK3IP1 RCSD1 PSTK USP33 DTX1 FLNA LRRFIP1 UTP14A RACGAP1 FCHO2 TBC1D22B PPP4R1 TAGLN2
